Source: Rummagene, which extracts columns of genes from supplementary tables. Genes are given as human symbols even where the study used another organism, and not in the table's order.

Genes (19): CCL2, IFNG, HBEGF, IL6, MYD88, PTGS2, TIMP2, FCER1A, TIMP1, MMP9, FN1, S100A9, SELENBP1, ICAM1, CCR3, TLR1, PLA2G7, TLR2, IL1R1
Column: v1.xml-Table_1-Gene

Paper: PMC4070375
